Paper: PMC12219151 (part 3 of 3)
Source: Rummagene, which extracts columns of genes from supplementary tables. Genes are given as human symbols even where the study used another organism, and not in the table's order.

Column: 41467_2025_60654_MOESM4_ESM.xlsx-Sup_Fig_4k-target_gene
Genes (418): CYRIA, ARRB1, SPRY4, CDKL2, ARHGDIG, KCND3, IL4R, LTBP2, SRCIN1, PLCB2, HGH1, ARFGEF3, CD300A, C11orf52, LAMA5, KRTAP10-6, TTC7A, AGER, FERMT3, B3GNT8, KSR1, SMIM41, CELF2, AJAP1, SCARB1, CRISPLD2, TMEM150B, P2RY2, ITPKB, PEX11A, ZNF667, FES, PLXNC1, SEC14L1, PKD2L2, EEF1A2, PARVG, HOMER2, ABHD17C, NPR3, PRAC2, TAP1, ABAT, CBX2, PYCR1, SRGAP3, STKLD1, PDE4A, RNF166, PLXNB3, TMEM106A, LRRC75B, HOXA10, LRRC4B, PRICKLE1, PTPN3, EPAS1, SPNS3, KHDRBS2, CAMK4, PTGER4, RITA1, VEGFC, TOR4A, NFKBID, CAMK2N2, GRIN1, LILRA1, RNF175, ARHGAP4, WSCD1, STEAP1, MEX3A, LGR4, PRKCB, MYT1, ACACA, SPI1, KCNK3, CYP2D6, EHF, GNRH2, ZNF572, SLFN12L, SCN5A, STAB1, CDH26, CPNE8, CAVIN1, EPHA10, PIK3R5, APOL3, MOXD1, PPP1R16B, RAC3, AK4, STK10, RAB26, SPTBN2, TOB1, BCAT1, NOVA2, ITGAX, IRAK3, PLK3, SIGLEC5, NUAK2, RASA3, KLF4, NWD1, RHOBTB2, PRKG1, RAP1GAP, ZNF831, JAK3, DHTKD1, VGLL3, PLAC9, SYTL3, SEMA3B, GAS7, LILRB1, CPAMD8, ESAM, ITGA5, SPDEF, KCNMB4, C5AR1, P2RX1, ST8SIA4, FAAH, IGSF6, ATP13A4, ANO2, ZNF32, ENDOU, PDLIM4, CORO1A, CYBA, RUNX3, CLDN5, RFTN1, APBA2, SLC25A10, CCDC85A, PPARGC1B, METRNL, SH3BP1, POU2F2, S100A3, OSR1, MANEAL, TCF4, ERFL, TLCD1, ZNF485, DOCK2, RASAL1, CD55, MGAT3, RAB3B, SEPTIN3, CYTH1, KRT7, SIM2, SYNE3, KCNAB2, DTNA, RHPN2, RHOH, HOXA13, TMDD1, VAV1, PRDM16, TPSG1, PDE9A, EYA2, KMT5B, HOOK1, DEF6, NBL1, TBX21, EPB41L4B, C1QTNF3, CDK19, IRF1, SLC6A8, PSTPIP1, SH3BP2, CBLC, PIK3CD, HYKK, AHNAK, PREX1, MEIS2, GARNL3, LMNA, PXDN, UNC5B, PKIG, TAMALIN, SLC24A4, NCF4, SACK1F, USP54, WIPF1, ENTPD2, TBX2, DYNLT4, NLRP1, ARHGAP30, CD8A, THEMIS2, APOBEC3D, ARAP3, S1PR4, ABCG1, ITK, LCN10, TCEA3, RASGRP2, MAP4K1, AKNA, IQANK1, BTNL8, NFATC2, CENPA, SYT7, PGGHG, DOCK8, DUOXA1, GOT1, PRR36, ARHGEF2, ADCY4, PPM1E, HSPB8, NRROS, FGFR1, INPP5D, FCAR, RHBDF2, PRAM1, TRIM22, HOXB13, UST, SIGLEC14, GNA15, THEMIS, PLXNA2, ZFP92, ARMCX1, HLA-B, PBX4, EFNB2, NPTXR, C16orf54, ARHGAP23, ITPRIP, SLC37A3, PPP2R2C, CORO6, IKZF1, ARID5A, SORD, SYNE1, ADARB2, TNFRSF19, CHST11, CAPG, NRG3, STAT5A, ARHGAP45, RSPO4, RAPGEF3, ARHGEF38, AMD1, TSPAN32, SHMT2, ANKS1B, TTC6, SHANK3, ZBP1, ACE, GPT2, ITGA3, MLPH, ITPRIPL1, ZC3H12D, RASAL3, LDB2, NDNF, UMODL1, ITGB2, PDK1, TMC8, GMFG, PLEKHO2, FMNL1, FBXL7, VWA7, FUT1, FLNA, UBASH3B, HMGCS2, PODXL2, ALDH6A1, KL, ZAP70, SOX7, CBFA2T3, PDLIM1, HCK, ADCY7, GPSM3, ATP10A, PYHIN1, SLC39A6, ACSM3, FOXA1, MPIG6B, PTPRCAP, TRPV2, SLIT2, SLC15A3, B3GNT7, DEPP1, CFAP418, PTPRE, MYO1G, DGKA, DLX1, SNURF, HYCC1, MAPT, ECHS1, MSRB3, SAPCD2, TGFBR3, BCL11B, ALOX5, ASB13, C11orf21, PCSK5, PPP1R18, TFEC, LCK, PREX2, SLCO3A1, RFX2, FMNL3, CYP46A1, CD6, HSF2BP, CYP39A1, ICAM4, GABBR2, FGR, DIRAS1, FGD3, ITGA4, MLEC, OBSCN, CYTH4, CGREF1, MSN, CD5L, CEP295NL, ONECUT2, EPB41L3, UNC13D, PHACTR1, CCR10, KLF2, STAC, DOCK10, RADIL, TMEM52B, PHLDB1, ADIRF, ZNF300, FBLN1, B4GALNT4, CSF2RB, CLEC14A, LILRB2, SASH3, CACNA1F, ARRDC2, LHFPL6, RHOU, TTC39A, PSORS1C1, TRAF4, GRAMD1B, WDFY4, SEMA3F, FAT4, EGLN3, ITGAL, HHIPL2, MATK, CARD11, IRF6, TFAP2A, ZNF350, DOCK6, KLHL6, CTF1, MS4A4E, WNK2, ZNF613, FZD4, CTSW, PRAME, PPFIA4, MYO15B, GSN

Column: 41467_2025_60654_MOESM4_ESM.xlsx-Sup_Fig_4l-target_gene
Genes (1031): MMP25, CYBA, GSDMD, BCL2, ANKS1B, IRF6, CA12, CYP4F11, KIAA1614, RASD2, SDC2, FBLN7, BAIAP3, PCDHGB3, TKT, MAFG, EXD2, FCRL5, COXFA4L2, KCNK1, TTLL9, CCDC148, PCNX2, SEMA6D, INPP5D, BRSK1, ZBTB7C, SPOCK1, VN1R1, KCNMB4, MID1, RIPOR3, GATA1, KITLG, PLPP2, NEXMIF, GNA15, GNG12, KLF11, GBGT1, JDP2, RGS12, LTB, FYB2, SRRM3, AGAP1, MLF1, FMNL1, RAC2, CD96, EHD1, PTK6, VWA2, TMEM59L, RILP, NLRC5, TMCC1, MAGI2, DPEP2, PITPNM2, MTSS1, ST3GAL2, TULP4, DNAJC18, DNM1, MAPK8IP1, PCDHGA2, ZFP92, BTBD3, CD79A, C11orf52, RASSF6, NXN, CPNE4, ITPRIP, SGSM1, GPRC5C, GARNL3, MGAM, TMEM150C, SKIDA1, SCNN1A, PEX11A, YBX3, EPB41L5, WWC1, HHAT, NEO1, PCDHGC5, CPE, NAV1, PPP1R9A, GNG4, RASSF8, SDK2, ERC2, KCNE3, TSPAN8, KRT80, HIVEP3, C11orf21, UNC5B, SLC1A5, TOX3, RNF157, CRACDL, TUB, PLXNA2, DAB2IP, FAM114A1, CEP126, GPR137B, ADD2, KREMEN2, ELAPOR2, ARHGAP20, BICDL2, DPYSL3, ME1, CTSW, ADAM22, CCDC40, ZNF385B, GPRC5B, KIF26B, GGPS1, P4HA2, ENTPD3, TNNT2, DLL1, DLGAP1, STING1, PRR33, SH3YL1, SHC2, EMP2, SLC9A2, KLHL6, ITPR3, ITGB4, RAB17, KLHL13, S1PR4, SMAD9, CLYBL, SLC25A37, ZNF112, RFLNB, ANK2, USP2, MYH14, EPHB2, LONRF2, ATRNL1, DNAI7, PCDHA10, RHOH, NPAS2, RASAL3, SMIM22, DOK6, PLEKHG5, TP73, MPZL1, EPB41L4B, AGER, SLC24A4, WNT3, KCNAB2, POU6F2, MAP2, LGALS3, EHBP1L1, SAMD12, TC2N, ENTREP2, TUSC3, SLC26A7, EML6, FHOD3, HSF2BP, TMC8, CD6, BATF, EFHD2, TTYH3, TOB1, SPTA1, PLA2G4F, DOCK1, LCK, CLMN, SEMA3C, SMOX, GPRIN1, WAS, RNF123, OGDHL, OSGIN2, CADM1, PLXNB3, NOS1AP, PLCB2, CFAP54, ARL4D, PCDHA5, OR2W3, NTN3, CDCA4, DGKZ, CFAP91, PPARGC1A, PIK3CD, C6orf132, TMEM121B, SIGLEC14, NWD1, PCDHA3, SLC13A3, RIMS2, GMIP, CLDN4, FHAD1, RPL13, SLC5A1, SAXO5, CNTN2, NUBPL, ENTPD2, KIF1A, TREML2, PNPLA2, IRAG2, ARHGAP15, MECOM, PEG10, BSN, ELF3, TLE6, CCDC88B, LTF, OLFM2, SPRING1, GAREM1, SEMA3B, UBE2E2, CD79B, RIPPLY3, B4GALT5, DYSF, NIBAN3, FOXJ1, NBEA, TSKS, IRAK3, SIPA1, ARHGDIG, RASAL2, TPPP, KLF2, EYA2, PTPRD, MLPH, LILRA2, MATK, DUSP4, TOM1L1, PTPN6, ARK2C, SEMA5B, ONECUT2, NOVA1, PALM, PRR15L, ADGRV1, FBXL16, EFNB3, AUTS2, TBX1, KCNJ11, HCN2, SYCP2, PCDHGB1, PCDHB2, CD300A, SACK1H, ZNF677, SULT2B1, LRG1, NHSL3, SPI1, RIPOR2, KCND3, GMFG, MAB21L4, TNFRSF19, ARHGEF26, CELF5, DTX3, ANKS6, SLC39A14, FOXF2, FGF12, TANGO2, EGLN3, ANOS1, UNC13B, NKD1, CADPS2, SCGB2B2, SCD5, SLFN12L, APOBR, PLXNB1, CACNA2D2, ANPEP, APBB1IP, SRGAP3, PDE9A, SLC41A2, ATG16L2, XKR9, NQO1, CFAP52, PCDHA8, FIBCD1, TET1, PCDHA11, PDE8B, SPEG, FMNL2, BDKRB2, GPSM3, PCDHAC2, GRAP2, KIAA0513, STKLD1, GRIN2D, FAM78A, ZSWIM5, NYNRIN, UNC80, CNTN4, KNDC1, SFN, PKP3, DISC1, RUNX1T1, GLT1D1, SMIM5, BTNL8, ADGRL2, PREX1, IGSF9B, GPR158, CHN2, AIF1L, CNTN3, UVSSA, ANKRD65, FBXL7, SCARB1, NHLRC4, ATP1B1, HCK, CACFD1, PLS3, MAP6, STK10, VAMP5, RASAL1, RASGRP4, CABP4, NPHP1, CHRNA3, MARVELD2, NAALADL1, CCDC24, SCN2A, SYN1, ITGA4, HOXA13, PTPN3, FAM174B, CKB, SAMD5, DLG2, MTUS1, MYO1B, STOX1, PDE4DIP, PCDH7, SLC7A5, OSM, SCARA3, STOX2, ARHGAP44, PRLR, PRTN3, TUBA4A, SERPINB1, ARHGAP45, PCDHB5, JAG2, EPCAM, ARAP1, PRKAA2, EML1, CSF3R, SEZ6L2, PITPNM3, SDC4, UNC13D, PCDHGC4, LYL1, FRMD5, PCDHAC1, SLC12A8, RND3, PHLDB1, PIK3R5, EVI2B, STAP2, HRH1, YES1, CACNA2D1, APOBEC3G, EFCAB6, MAPKAPK3, CYTH4, RTKN, TNS1, ATL1, FCAR, HSD11B2, MYRIP, LGALS3BP, KIRREL3, SYNGR3, CCRL2, GNG2, HS3ST1, TLE2, EFR3B, SLC43A3, ZNF525, KLF13, FERMT2, INPP5J, ADGRB2, GRB7, GSTO1, TACC2, SKOR1, ZAP70, TTYH2, TGFB1, MFNG, GPR143, PTPN22, KALRN, CD8A, KLK2, NEBL, TCEA3, ST6GALNAC4, CAPG, RORC, FGR, EFNA5, MPIG6B, LRRIQ1, FAXC, PRKCQ, SCN5A, DOCK2, GREB1L, EEF1A2, CCDC102B, PLA2G4C, ARHGAP28, GRAMD1C, GRIP1, SLC4A8, SLC6A11, FSTL4, ADGRL1, TIPE2, MISP, GRHL2, DNAJC22, CAMK1D, PCDHB10, ITGA3, RHOU, ITGA2B, FOXN4, HTRA1, FBXL2, RGS14, ITPRIPL1, KIAA1217, CBR3, LRP11, THEMIS2, WASF3, RHPN2, SGCE, S100P, C14orf132, TMPRSS2, CDON, PCDHA6, NLGN4Y, PER3, PCDHGA8, RANBP17, EFCAB7, RELN, WDFY4, LAT, MARCHF3, FMN1, SYNJ2, PYCARD, ARL11, IGSF21, TBX21, FUT4, TMEM135, MYO1G, MAPK8IP2, PPP2R2C, RGS17, DCDC2, SYT1, TMT1A, TNFRSF10C, ZNF462, USP54, CNTNAP2, ZNF415, DDAH1, AHDC1, TPST2, FOXA1, LIMCH1, ESRRG, IQCK, KCNB1, APOBEC3D, FARP1, TFCP2L1, IQANK1, FOXO6, TFRC, NIPA1, PYGL, TSNARE1, GREB1, TEAD3, PPP1R1B, MAP4K1, SNX20, CLDN3, PYGO1, PRRT2, HPN, HHIPL2, IL4R, MAL2, NFAM1, FAM184A, RNF166, ARHGAP30, SIMC1, BPHL, COL4A5, PLEKHG4B, LARGE1, SLC26A8, KLHL29, PTPRK, CBX8, SHISA7, CRMP1, ZNF300, SIM2, TMEM132A, SGPP2, ZFP30, FAM81A, XDH, HOXA4, ZNF610, MAPK10, PDE5A, SLC17A9, ABCA7, MTUS2, NINJ2, GRIK2, TUBB3, SPATA17, SCHIP1, ITGAL, AZGP1, NUAK1, LRP6, SACK1F, ARHGAP4, PXDN, ANXA3, FRMD6, HYDIN, DUSP8, PCDHB9, WNT7B, MRAS, IFFO1, SPTBN4, PGAP1, PCDHB7, SYT7, SEPTIN3, MPO, AKAP12, FLOT2, RET, SPDEF, NAV2, SHTN1, PTK2, CREB3L1, CELSR3, HRH2, PLCH1, TTC39A, ZDHHC11B, AGBL4, USP18, TMC4, MGAT5B, SCIN, MAPT, SMOC2, SLC4A3, PCDHA2, RIPK3, HDX, ZNF682, KCNH2, FXYD3, RTN2, FBXO32, SLC39A6, PPFIA4, VAV2, TNFRSF1B, SGCD, PGBD5, PLCL1, RIMKLA, EHF, CFAP43, ROBO1, BRSK2, ASPNAT, ERBB4, NLGN2, TMEM132C, ZFHX4, TEAD1, ARHGAP39, PRAME, LPCAT1, AHNAK2, GABRB3, BCL2L1, CTHRC1, TSPAN32, CR1, ASTN2, LAPTM5, JAK3, MAP2K3, ASAP3, DPF3, PIERCE1, PCSK9, SPN, PCDHGA7, ETHE1, EPHB3, TMEM71, C16orf54, MEIS3, DMKN, DNALI1, BEND7, RCSD1, PRKCB, SOX13, BAK1, PDE10A, GSTP1, MEIS2, NRXN3, ZNF793, CORO1A, ATOSB, WNK2, HS6ST2, BCL2L12, CD5L, DEF6, RAPGEF4, SLC4A11, DIP2C, SRCIN1, CFAP418, STK31, HLA-F, NPAS3, NRROS, FCRL2, CD200R1, SIGLEC5, ABLIM2, FRAS1, PYHIN1, ICAM3, PCDHGA6, CCSER1, RBM38, JAM3, VAV1, ULK2, PHF14, SHANK2, CACHD1, REEP6, PTPRCAP, NME7, ZNF165, SPTB, CUEDC1, NEURL1, PCDHB16, TTC6, STK32A, FGF13, NLRP12, FES, CARD11, PCDHA9, ARHGEF10L, ZNF880, NCF4, EPHA6, CACNA1H, MACROD2, OCLN, SNX7, VPS37D, EXPH5, TMEM178B, NPTX2, MST1R, PTPRF, LRIG1, PLCB4, RGS19, TMEM61, HOXA11, ITK, SOBP, ARNT2, FAM20C, ARHGEF25, CAPN12, PXYLP1, NRXN1, DUSP10, SASH3, PODXL2, ZNF471, HMCN1, GTF2IRD1, DIRAS1, PCDHGA4, PARP15, GFI1B, CAMK2N2, PHKA1, DHRS13, SBK1, JAKMIP3, PPP1R14C, HPS1, KCNK3, FAM227A, PAK6, CCDC169, BTC, ATP8A2, PRSS8, PSTPIP2, SPTLC3, SORBS2, LY75, GALNT6, UBAC1, LILRB1, HECTD2, BAMBI, STXBP1, MS4A8, RILPL2, RHBDF1, SYTL1, TAFA5, PCSK6, RGL4, RAB3A, NHS, BICDL1, ASPHD1, DCLK1, SLC12A5, TMEM267, PRAM1, NCKAP5, PTPRG, YAP1, SLFN14, BIN2, VILL, TCF3, SCUBE3, CAPN2, PEAK3, PCDHA12, MANEAL, ADRA2C, TRIM58, ZNF667, SLC29A4, MACROH2A2, UBE2O, APBB2, WWC2, PRR36, SPIRE1, NME5, PHF21B, ATP6V1B1, FCRL1, SPMIP1, RAB3B, NEK11, FPR1, HES1, KCNS3, DDR1, PRAC2, P2RY2, SH3BP4, MYO1F, PKNOX2, KIF12, LSAMP, SLC16A14, AACS, CPLX1, CCDC194, RASGRP2, SPNS3, NPTXR, DSC2, ZBP1, AKR7A3, ERBB3, ICAM4, PMEPA1, HOOK1, FOXP4, PPP1R13B, CBLC, RAB25, PSTPIP1, EPHA4, IGSF3, PROM2, ESRP2, ODAD2, GPR173, KHDRBS3, ENTPD8, IKZF1, PPM1E, HOXD8, RBBP8NL, EPHA7, SLC22A16, S100A6, PPP1R18, WLS, EPHA10, LXN, CARMIL2, DST, HLCS, CAPN13, HDAC9, SGCB, PCDHGA1, PCLO, CERS1, FAM124A, PCDHGA5, SH3BP1, POF1B, ADAMTS6, ENOX1, CEP112, C1orf226, DOK2, PLEKHO2, SMOC1, CHRD, CCDC110, PALS2, FAM222A, NINL, DOK1, DOK3, PCDHA4, RELT, MLXIPL, DPF1, MEX3A, CTNND2, LPAR1, RGS11, PRRG1, FAM13A, PTPRN2, NKD2, CNKSR1, FERMT3, NRCAM, TMEM184A, CLDN7, CAMK2B, TDRP, LILRB2, DHTKD1, ADCY1, FGD3, MAPK4, PCDHGA3, IL20RA, HOXD3, KRT19, FAM13C, PTPRU, ABCA3, PLEKHA6, DNM3, RUNX3, CDC14B, APBA1, MCF2L, SDK1, ADGRG3, MZB1, FAM178B, KCNE1, VASP, TRIM10, BCL11A, TOX2, HOXA2, SCN8A, KSR2, HS6ST3, IL17RA, P2RX1, ATAD3C, C2CD4C, TMEM63C, FLI1, SCGB1D2, ADGRE3, DTNA, ITGB2, ROGDI, NBEAL2, AP1M2, TOR4A, TDRD9, KCNC1, PTPN7, ZNF80, PRTG, KCNC3, FOXP2, KLK3, DNAH14, NFASC, JUP, BRINP1, PCDHB8, MARVELD3, KDSR, DNAAF4, TMCC2, SCAMP1, FAM171A2, STX1A, KRTAP5-1, PROX1, SLC1A1, PRSS21, SPIRE2, SEPTIN10, COLEC12, MSN, TRPV6, RAB26

Column: 41467_2025_60654_MOESM4_ESM.xlsx-Sup_Fig_4m-Overlapped
Genes (94): GMFG, IKZF1, ICAM4, HCK, BTNL8, JAK3, FERMT3, APOBEC3D, UNC13D, FCAR, AGER, SCN5A, PIK3R5, PRKCB, DEF6, ZAP70, CARD11, RHOH, PYHIN1, SLC24A4, PREX1, CD6, RUNX3, TOR4A, SASH3, LILRB1, MSN, LILRB2, CD8A, THEMIS2, P2RY2, S1PR4, ITK, CD5L, KLF2, P2RX1, ITPRIP, CYTH4, TSPAN32, PTPRCAP, CAPG, CYBA, ITGB2, ZFP92, CD300A, SPNS3, FGD3, CORO1A, SH3BP1, KLHL6, FES, C11orf21, IL4R, MYO1G, NCF4, ITGA4, ARHGAP45, CTSW, PIK3CD, PRAM1, PSTPIP1, FGR, RNF166, INPP5D, MATK, ITPRIPL1, ITGAL, PLEKHO2, RASAL3, DOCK2, RASGRP2, SIGLEC5, FMNL1, VAV1, C16orf54, TMC8, SPI1, MPIG6B, ARHGAP30, ZBP1, PPP1R18, GNA15, NRROS, KCNAB2, SLFN12L, SIGLEC14, LCK, WDFY4, ARHGAP4, GPSM3, PLCB2, STK10, IRAK3, MAP4K1
